Source: Rummagene, which extracts columns of genes from supplementary tables. Genes are given as human symbols even where the study used another organism, and not in the table's order.

Genes (35): AKT1, ALK, AR, BRAF, CDK4, CTNNB1, DDR2, EGFR, ERBB2, ERBB3, ERBB4, ESR1, FGFR2, FGFR3, GNA11, GNAQ, HRAS, IDH1, IDH2, JAK1, JAK2, JAK3, KIT, KRAS, MAP2K1, MAP2K2, MET, MTOR, NRAS, PDGFRA, PIK3CA, RAF1, RET, ROS1, SMO
Column: ezae217_supplementary_data.docx-0-Hotspot_Genes

Genes (20): AKT1, ALK, AR, BRAF, CCND1, CDK4, CDK6, EGFR, ERBB2, FGFR1, FGFR2, FGFR3, FGFR4, KIT, KRAS, MET, MYC, MYCN, PDGFRA, PIK3CA
Column: ezae217_supplementary_data.docx-0-Copy_number_genes

Genes (23): ABL1, AKT3, ALK, AXL, BRAF, EGFR, ERBB2, ERG, ETV1, ETV4, ETV5, FGFR1, FGFR2, FGFR3, MET, NTRK1, NTRK2, NTRK3, PDGFRA, PPARG, RAF1, RET, ROS1
Column: ezae217_supplementary_data.docx-0-Gene_fusions

Paper: PMC11162753
